Paper: PMC8728953
Source: Rummagene, which extracts columns of genes from supplementary tables. Genes are given as human symbols even where the study used another organism, and not in the table's order.

Column: 12859_2021_Article_4522.nxml--Target_name
Caption: factor receptor and TNF maybe a potentially new treatment strategy for lung cancer patients [**4**]  Successfully predicted target-disease associations on the whole network in top 10ALOX5NQO1MMP14BRAFERBB2
Genes (5): ALOX5, BRAF, ERBB2, MMP14, NQO1

Column: 12859_2021_Article_4522.nxml--Target_name_1
Genes (20): ACE, AKT1, ATP6V1B2, BCL2, CA1, CDK4, CHKA, CYP2A6, CYP2E1, ESR1, GSTP1, HIF1A, HMOX1, JUN, PIK3CA, PLAU, SMO, TGM2, TP53, VEGFA
